Gene lists read by software from the paper's tables and supplementary files (Rummagene). Names were converted to human gene symbols, whatever the organism studied; row order is not kept.

Genes (559): MIS18BP1, CBX5, ITGB3BP, CNTRL, CDC25B, MXD3, HMGN5, CACYBP, SEPTIN7, DEPDC1B, RHOG, NSD2, CCP110, PRSS57, NDFIP1, TTK, VDAC3, KNL1, EMP3, CDCA3, RBM8A, MIS18A, ARL6IP5, ALOX5AP, MLEC, HNRNPD, ITGB2, C12orf57, CARD19, RUVBL2, AHSA1, SRP9, CDCA8, RUVBL1, ARL6IP1, OGT, USP1, BRI3BP, TFAM, RPS26, MYL12A, LSM4, ADGRE5, RABAC1, P2RX1, TUBB, YPEL5, DUSP1, TYMS, TOP2B, CD63, ANXA2, CENPE, CDKN2C, VSIR, UCP2, SCLT1, HIRIP3, HDGF, MRPL3, CTSA, ZWINT, VIM, RSRC1, PSMD14, KIF20B, PARP1, KIF22, FAM111A, NUF2, MDK, LMNA, SFPQ, ACTL6A, EIF4A2, MORF4L2, PRSS21, KIF18A, C21orf58, ASAH1, NDUFB1, TOP2A, PSAP, HSPA8, LYZ, CD99, CALR, KRT18, HNRNPDL, CKAP2, HMGA1, HNRNPA1, BRD8, PTGES3, PIF1, SRSF7, POLR2A, ZNF22, TCERG1, TGFB1, PABPC1, DCAF7, IGFBP2, NUDT1, GLIPR1, PSMA4, SMC3, MNDA, CFP, EZH2, SPDL1, MFSD1, RPL39, CIP2A, HSPH1, NICOL1, SH3BGRL3, LBR, H2AJ, MDFI, CIRBP, XPO1, ATP5MC3, HNRNPM, LGALS1, EID1, TSC22D3, CD37, CCT4, CBX3, TPRKB, SAMHD1, CAPG, JUNB, CDKN3, UBE2F, DKC1, PRTN3, NASP, ATP6V1F, RPL34, HINT1, GLRX5, RPS4Y1, STK17B, CAST, SQSTM1, TMEM71, H2AZ1, CCNB1, CAPNS1, MZT2B, HMMR, ANKRD13D, NDUFA13, DYNLL1, CCDC18, HMGB1, SPC25, CDK1, PSMB2, CEP55, H1-5, CCT2, STK4, ARPC1B, DEPDC1, CCT7, NCAPG, UQCR11, LMNB1, ANP32B, EMB, CCT6A, GRN, MNS1, GPSM2, BTG1, ING2, H2AC6, TCP1, PNRC1, MRPS26, PPIG, CCT3, NUP37, MAD2L1, STIP1, KIF14, SMC1A, KIF4A, LYN, CORO1A, RBMX, SSNA1, NOL7, CD53, TAGLN2, ATP5F1B, RIPOR2, TIMP1, BRCA1, RNASET2, TPX2, DBF4, KIF20A, TM7SF3, KIF2C, DIAPH3, CKS2, IRX3, H3-3B, CEP350, DDX5, FKBP2, KIFC1, XBP1, NUCKS1, INCENP, LARP7, HMGN2, MZT1, ATAD5, VMP1, H4C3, H1-2, CENPU, AKAP13, BUB1B, ZEB2, FLNA, EMC9, ASF1B, PDIA6, DEK, MTDH, H3C2, SAT1, PKP4, DTYMK, ITM2A, HMG20B, LIMD2, CSF3R, CEBPA, DDIT4, RNASEH2B, NDC80, PTMA, EIF3A, BUB1, KIF15, CIT, ANP32A, CDC20, EIF4E, ECT2, S100A10, RNF130, ATP6V0E1, RANBP1, SLC25A5, BCL2L12, DCXR, CCDC88A, ZFP36, ZFP36L2, GPCPD1, MYL6, ODF2, NKG7, TACC3, PNRC2, RAN, ANLN, CCNB2, VASP, MT-ND3, HNRNPA3, SMARCA5, TRIM28, YY1, CST3, CCDC34, HP1BP3, MYO1G, ANP32E, CD68, PARPBP, NCAPD3, CALM3, PSMG1, VRK1, SPAG5, RNF26, TOP1, NME3, NOP58, EIF1AX, SKA2, MRPL18, NUCB2, PLIN2, MYO1F, YPEL3, CRIP1, NCAPH, BAZ1B, ISOC2, CEP78, RANGAP1, EEF1B2, SNRPA1, TXNDC12, CKAP2L, MCL1, TYMP, SNRPG, HJURP, TMSB10, SGO2, PSIP1, CITED2, ERH, CEP70, TMPO, SAPCD2, RPL31, S100A11, JPT1, HNRNPH3, CENPK, FMNL1, KIF23, NUDCD2, CTCF, HMGN1, CENPH, POC1A, IGLL1, SRSF2, TPP1, RAD51AP1, CYBA, RBBP6, ODC1, SNRPB, DCTN3, HOMER3, KMT5A, NCAPD2, THEMIS2, CDT1, BUB3, EBNA1BP2, PTTG1, CEBPB, H2AC11, HNRNPA2B1, HMGN3, PRC1, GMNN, LST1, SMAP2, TTF2, HNRNPR, FOS, PCLAF, GSPT1, TYROBP, H2BC21, SET, PLK1, COTL1, MBOAT7, AURKA, KLF2, CKAP5, FTH1, TMSB4X, SSB, LSM5, UBE2C, OST4, G2E3, PTPRE, CCT8, KNSTRN, NAMPT, XRCC6, NNT, CDK5RAP2, FABP5, KHDRBS1, SPTBN1, CMSS1, DDX39A, MZT2A, CDKN2AIP, FKBP4, UBE2T, PLD3, SCPEP1, CSTA, STMN1, ANKRD28, HMGB2, AHNAK, SPINT2, RACGAP1, CENPN, NEK2, PSME2, AREG, SRSF3, AIF1, SMARCB1, LENG8, PLAUR, CEP57, PTPRC, ARHGAP11A, RNF213, CSTB, PRDX1, GGH, ORC6, HMGB3, SYNCRIP, HLA-DQB1, MT-ND4L, POLR2L, PPP1CC, SNRPD1, AURKB, RPL38, NFKBIZ, KIAA0586, BBLN, FNDC3B, ATP5ME, PFDN5, PDLIM1, GTSE1, PSRC1, SMC4, FYB1, NOP56, PRR11, CDCA7, EXOSC8, MPO, FCER1G, TUBA1B, PLIN3, RPL17, ILF2, NUSAP1, HCST, PHGDH, HSPE1, COMMD6, UBE2S, TNFAIP2, UPF3A, TUBB4B, CCT5, HDAC2, ARRB2, NABP1, DLGAP5, NFKBIA, H1-4, UBB, BRCA2, SKA3, S100A6, DCAF13, KPNA2, DNAJA1, LYST, PTPN6, NUCLEOLIN, CDCA2, GLIPR2, SPI1, C12orf75, CCND2, TOMM7, H2AZ2, FOXM1, AK6, BLVRB, HSP90AA1, SUN2, CKS1B, S100A4, TIMM10, MAZ, CD74, PHF19, BCL2, MDH1, CCAR1, LCP1, SMC2, MND1, SATB1, CCNA2, ARHGAP30, CD44, TROAP, MRPL51, CENPW, CTSD, CENPA, CENPM, TUBA1C, SRGN, RCC1, CFD, FTL, ASPM, KIF11, DCP2, S100A9, BANF1, MACROH2A1, HSPD1, HSP90B1, DNAJC8, MAD2L2, BIN2, MKI67, CDCA5, CYTIP, NUDC, CDKN1B, ATP5F1E, CALM2, RPS17, BIRC5, YWHAE, CENPF, RAD21, H2AX, LAPTM5, SGO1, CD52, HNRNPAB, TPR, SNRPE, AP1S2, TXNIP, CARD16, RPSA, RALBP1, RHEB, CD36
Column: 41467_2023_36969_MOESM6_ESM.xlsx-NPM1_cl10_res_0_6-gene
Caption: To investigate intra-tumor heterogeneity, we merged all 4**2**  Supplementary Data 2

Genes (251): HMGB2, ATP5F1E, SAMD9L, HOMER3, FDXR, KCNK17, ARL4C, SRSF5, NPDC1, RPS4Y1, RPL39, CAPG, SCHIP1, ALDH1A1, ZMAT3, APP, PIM1, GCC2, FGFR1OP2, COX6B1, CMBL, S1PR4, NRIP1, CDK6, TOMM7, NFATC3, F13A1, RPLP2, IFITM3, SLC25A37, CMTM7, FTH1, SOCS2, ANGPT1, XBP1, CYTL1, SELENOP, RPL41, MX1, PNN, TMSB4X, FSCN1, AGTRAP, FAM107B, IGLL1, OPTN, WSB1, TNFRSF4, TMT1A, S100A4, ADGRG1, GADD45A, ACTB, PNISR, PLAGL1, FCER1G, NF1, PLSCR1, GOLGA8A, SP110, LY6E, INPP4B, TTC14, ST3GAL4, LPIN1, UTY, IGFBP7, CD36, PTBP3, RPL37A, CSTA, IFIT3, MAMDC2, TYMP, CALN1, ZFP36L2, STOM, BEX3, QPRT, ANXA1, RNF168, YBX1, CLEC11A, TPM4, APLP2, RNF213, LAPTM5, EGFL7, AKR1C3, S100A9, MICOS10, MRPL33, ELOB, RBPMS, IFI16, ANXA11, RNF125, MDM2, TAOK3, BAX, OAZ1, RXFP1, PARP14, DDX21, ZC3H13, TFDP2, SAMD9, PMAIP1, PTPRE, IRF7, IL3RA, PRSS57, DYNLT5, CXCR4, STXBP5, CYFIP2, IGFBP2, DSC2, MYH10, PTMA, LAPTM4B, LRBA, HMGB1, POLR2L, ICAM3, GOLGB1, MAGED2, TRIM38, STON2, RAB13, KIT, AREG, PDLIM1, S100A10, RPLP1, KLF6, ISCU, LGALS1, ZKSCAN1, GCSAML, CCNG1, DDAH2, CCS, RPS20, NOTCH1, SERF2, RPL31, GNA15, JCHAIN, PLCB1, STAT1, ARHGAP22, INKA1, SLC7A6, RPL35, SCN2A, RPAP2, IFI44, ABI2, MT-CYB, HLA-DPA1, NAA38, EIF2AK2, CTSG, SMC4, DUSP6, RGS10, TAF7, AQP3, SPN, SPARC, MSI2, LYZ, REV3L, PFN1, SMIM24, ACAP1, ACTA2, CD82, ITPR2, ITM2A, SVIL, YBX3, DDX17, BEX1, RPS17, BST2, TRIM22, PPFIBP1, HOXB4, SEPTIN6, CTSC, CYBA, RPL23, UQCR11, PRDX1, H3-3B, NEGR1, MNDA, IQGAP2, SACK1A, IRF1, ZEB1, PIDD1, RNASE2, MAP2K2, HLA-A, KRT17, RSRP1, MAP1A, RPL36A, MAP7, PTPN14, ELANE, SCN9A, ATP5MG, MBP, TMA7, IFI6, PTGIR, RPL21, MAP3K20, ATP5ME, DDX3Y, GUCY1A1, LYL1, BAALC, ATXN7L3B, PDE7A, RPL34, ITM2C, LYRM1, ZNRF1, NDUFS5, CCL1, TSC22D3, TCF4, ORAI1, ATP5MJ, IDS, TLE5, MDK, TMSB10, SYTL1, FTL, ELL2, CST3, CXXC5, PIEZO2, ARHGAP25, HMGN2
Column: 41467_2023_36969_MOESM6_ESM.xlsx-NPM1_cl11_res_0_6-gene
Caption: To investigate intra-tumor heterogeneity, we merged all 4**2**  Supplementary Data 2

Genes (219): SPINK2, BIN2, GZMM, ANXA6, FKBP11, ANKRD44, SUN2, ATM, GUK1, PRRC2C, APLP2, OPTN, ID2, ITGB1, TMC6, TXK, GYPC, CD247, NKG7, SYNE1, ARAP2, ISG20, IL2RG, LMO4, CCL4, JAK1, RPS10, HOPX, CYFIP2, GNLY, IL32, PPA1, RPLP1, ZAP70, ANKRD28, SLFN5, SYTL3, PRKCH, NCR3, MLLT6, FCGR3A, CD81, RBM38, MATK, LY6E, TES, RHOC, NAP1L1, SPON2, NR4A2, PSMB9, KLRC1, GBP5, GNG2, CST7, BIN1, APOBEC3G, SYNE2, IRF1, CDC42SE1, AIF1, TXNIP, PSME2, STK17A, HLA-C, RNF125, KLRG1, VMP1, ARL4C, TKT, EPSTI1, FGFBP2, ATG2A, RORA, TNIK, RAB29, IFITM3, BTF3, TNFSF12, LTB, IRF9, GZMA, IL7R, VIM, SKAP1, PIP4K2A, TALDO1, CCL5, DDIT4, CXCR4, IFITM1, VAMP5, GAPDH, SPOCK2, GIMAP4, GLUL, KLRB1, CEP78, DUSP2, HLA-F, PABPC1, TNFAIP3, PLAAT4, RESF1, PTGDR, AQP3, PYCARD, CD48, FLT3, TRAF3IP3, EML4, KLRD1, DENND2D, BTN3A2, CCDC88C, GLIPR1, MDFIC, TLE5, PRDX2, MYL12A, LYZ, KLF2, IFITM2, BTG1, TLE1, TUBA4A, GBP4, TNFSF13B, LAMP2, DDX5, MT-ND2, ITGAL, TNFRSF18, HSBP1, HLA-B, TAP1, EVL, B2M, CLIC3, EFHD2, SEPTIN1, MYBL1, PTPRC, ZFP36L1, RPL7, ERN1, ITGB7, ETS1, RUNX3, NCAM1, GBP2, EEF1D, CD2, CFD, FTL, TBC1D10C, GOLGA8A, EZR, REEP5, RPL39, RNF213, CALM1, PPP2R5C, MAP3K8, TNFRSF14, BHLHE40, LCK, STK10, CAT, FYN, LMO2, TXN, ABHD17A, CMC1, IL2RB, SH2D1A, TMEM243, MFSD1, SAMD3, MGST1, TNFSF10, CEMIP2, RPS24, BTG2, IRF2BP2, RPL12, CD320, SYNRG, SEPTIN9, CSTA, MX1, RNF130, CTSW, GPR65, SH3BP5, RPS8, GZMB, HLA-A, SLA, CST3, HLA-E, KLRF1, PRF1, CD69, SPI1, RPS6, STAT4, PTPN4, INPP4A, HLA-DRA, XCL2, CD7, ARHGAP5, NPC2, C12orf75, GZMH, SAMD9, GIMAP7, CD52
Column: 41467_2023_36969_MOESM6_ESM.xlsx-NPM1_cl12_res_0_6-gene
Caption: To investigate intra-tumor heterogeneity, we merged all 4**2**  Supplementary Data 2

Genes (138): TUBA1A, RPS4Y1, APEX1, FLT3, PRDX2, SH3BGRL3, ACY3, PIK3R1, DNPH1, RPL22L1, GTSF1, NPW, HMGB1, FOS, AREG, LRRC75A, AFF1, PEX6, MACROH2A2, CIBAR1, RPL18A, BCL2, BEX2, IL2RA, RPL7, IMPDH2, JUN, MT-ND3, FUOM, MT-ND4, DUSP1, TPT1, PRTN3, MAP3K8, GOLGA8B, MZB1, CST3, MPO, CBX6, NDFIP1, PRSS21, FKBP11, FABP5, FOSB, PLD4, RPS20, AZU1, IGLL1, RPL3, MT-ATP6, ARID3B, RPS12, MT-ND5, H1-3, RBM12B, AIF1, GOLGA8N, ATP5MG, NPM1, QPRT, TRIM16, RPS4X, LST1, PROK2, EEF1AKMT1, BAHCC1, LY86, PRMT7, KLF6, NPM3, RBM17, NET1, TNNI2, HSP90AB1, RPS29, RPS24, MT-ND1, PLPPR3, HNRNPD, RUNX1, MT-CYB, CLU, CLEC11A, EMP3, SPINK2, MEF2D, MT-CO3, PPIF, RPS3A, RPLP0, B2M, S100A4, CPSF2, VIM, ADGRL3, TXNIP, TMSB4X, DPEP3, RPS8, EIF3A, PRSS57, IRF8, KIF16B, SPAG6, HSP90AA1, HMGA1, TOP1MT, RPL18, PTGIS, NUDT5, MT-ND2, RPS23, S100A6, GNA15, RPS3, ANXA1, RPL7A, RPL8, ZNF37A, ECHS1, AMN, NOP14, CCNB1IP1, RPL30, PABPC1, RPL9, PSMB5, PAICS, ADGRG5, ABCD4, PPA1, CHCHD7, MAGED1, PPP1R14B, RPL29, TCF4, RPL21, NUCLEOLIN
Column: 41467_2023_36969_MOESM6_ESM.xlsx-NPM1_cl13_res_0_6-gene
Caption: To investigate intra-tumor heterogeneity, we merged all 4**2**  Supplementary Data 2

Genes (66): CXCL3, ACCS, IFITM3, RPS10, GPR174, KCNK17, ITM2C, HLA-DMB, PTGS2, EGFL7, TTLL7, OBSL1, HSPA1B, CYP4V2, ARHGAP5, CCDC144A, JAML, LTB, CD52, DPP4, MAP7, COBLL1, CXCL2, CIITA, ARHGAP18, RAB31, CYTH4, HSPA1A, SPNS3, ADAM28, DDX3Y, TMEM273, TSPYL2, TCF4, ADGRG1, IDS, S100Z, MAP1A, GUCY1A1, HLA-DPB1, BAALC, TLR6, TMEM25, GBP2, PCMTD1, SUCNR1, JCHAIN, ATP1B1, PRR5L, DPYSL3, QPRT, NDFIP1, ANXA11, SVIL, RNF125, DST, RPL39, PTP4A3, HOPX, MMRN1, IL3RA, HLA-A, CXXC5, HLA-DRB1, IRF1, CD34
Column: 41467_2023_36969_MOESM6_ESM.xlsx-NPM1_cl14_res_0_6-gene
Caption: To investigate intra-tumor heterogeneity, we merged all 4**2**  Supplementary Data 2

Genes (222): RPL19, PDCD2, UROS, LYL1, GSTM3, RTRAF, REXO2, RPS3, MRPS15, SLIRP, DRAP1, HMGA1, SMC2, RPS4Y1, PFDN6, GFUS, RPL22L1, TUBB, MRPL37, AHSP, TMEM14C, RPL11, MSH2, SSB, SUPT16H, GTF3C6, HSPD1, DNAJC19, AK6, DUT, NDUFV2, TUBG1, RPL7A, RPS7, VDAC3, NPW, FAM114A2, ODC1, ATP5MC1, TXNL1, RPLP0, RPS10, GBGT1, SNRPG, NACA, RAB13, RPS12, EIF3F, RPL23, RPL18, DTL, ATP5IF1, PYCR1, RFC4, RPL10A, EEF1A1, MPC2, LXN, LEPR, HSPA4, PSMC4, SRM, DNAJC9, ISOC1, RPL5, MRPS10, EIF3E, PARK7, SRI, HSPA8, MRPL13, ATP5PB, NDUFAF2, RPS27, RANBP1, RPS25, RPL37A, RPL30, UROD, LDHB, RPS5, HES6, SRP9, RPS14, EEF1B2, PA2G4, PPP1R14B, ADD2, SLC40A1, FTH1, ANP32B, SUMO2, MIMS2, PCCB, HBQ1, CNRIP1, RACK1, PDCD10, CCT6A, RPL4, C9orf40, APOC1, PHF6, APRT, DKC1, FAM178B, DCTPP1, ANK1, RPL18A, ATP5MC3, RHAG, RPL10, RPS2, HSP90AB1, RPL3, NDUFA8, RPL29, SMC3, HSPE1, PHB2, RPS21, NME1, RPL8, RPS6, RPL23A, CMBL, RPL21, CAST, RAN, EIF3G, UBE2M, SLC66A2, TMEM14B, FBL, GATA1, TPGS2, CCT7, RPL15, CCDC112, HBD, RCL1, GPATCH4, NDUFS5, GAMT, THRAP3, SYNGR1, NEO1, BBLN, RAB38, SET, RPL14, SLC48A1, PCLAF, NDUFB8, JTB, ATP5F1A, XRCC6, ACTL6A, CCT3, CA1, SERBP1, RPS8, RPS26, CA2, CENPX, H4C3, CLNS1A, HBB, ST13, SNRPF, TPM1, NDUFAF8, SNU13, NPM1, TST, AKR1C3, RFESD, SLC39A3, HES4, NME4, UQCRC2, RPS4X, YBX1, COXFA4, GFI1B, PPA1, RPL24, PRKAR2B, PKIG, SLC25A3, PTGES3, IMPDH2, H2AZ1, IDH2, MINPP1, KLF1, HBA1, EIF1AY, MBOAT2, RPS23, GYPC, RPSA, BLVRB, CCDC34, RPL35A, RPS9, KCNH2, ARV1, ZC3H13, GPX4, GADD45GIP1, PRDX2, RPS18, RPS16, C1QBP, GLRX5, SSRP1, LRRC59, OAT, STOML2, CCT4, EPOR
Column: 41467_2023_36969_MOESM6_ESM.xlsx-INTRA-cl7_MUT_vs_Rest-row_names
Caption: To investigate intra-tumor heterogeneity, we merged all 4**2**  Supplementary Data 2

Genes (307): NCF1, PPDPF, DDX5, GLUL, NCOA4, GRN, PLXDC2, MOB1A, AHNAK, CLEC2B, S1PR4, FYB1, ITM2C, GRB2, FCER1A, RPS24, RPS8, SYK, RPL36, LCP1, CAP1, FCER1G, RPS2, HCLS1, TSPO, ZBTB7A, MAP4K4, ATF7IP2, CTSA, CD84, HOPX, PNN, GNAQ, MXD1, FLNA, CD38, PCLAF, ATP6V0B, HMGB2, SAMHD1, CFL1, RASSF2, DDX3X, ARHGDIA, HSP90B1, VIM, GAS7, ZEB2, JUNB, TNFRSF1B, EHBP1L1, RBM39, SRGN, PGD, HRH2, CD55, CCNL1, NFIL3, TLN1, CTNNBL1, RPL10, C6orf62, ITGAM, TRA2B, SMCHD1, KLF2, EFHD2, FUS, IQGAP1, AKAP13, PGAM1, ASAH1, CAPZA1, ARRB2, NICOL1, SH3KBP1, NKTR, TPT1, PDZD8, RPS7, LYZ, RPS9, HNRNPU, AGFG1, HIF1A, HMGN2, PPP1R15A, ARPC5, PTBP3, LAPTM5, NHERF2, EGFL7, ADAM10, RPS12, FTL, CTSB, CAST, SMAP2, RPS5, ANXA5, WDR26, CAPG, TMSB10, FGR, CCND3, TMPO, STK17B, SRRM2, MEGF9, LMO4, GATA2, TYMS, BLVRB, POU2F2, RPL18, CD52, HLA-B, MACF1, RPS6, ELF1, RPL10A, HNRNPA3, DUSP1, RPL3, ACTR3, CLTC, STAB1, CD34, ATP6V0D1, YWHAZ, RBM25, NPDC1, S100A6, FTH1, METTL9, MAP3K2, MDM4, TSPAN2, NR4A2, SH3BP2, RPL9, RPS14, RPS26, SLC40A1, RPL5, RPS27A, SAMSN1, EIF3A, HNRNPA2B1, HAPSTR1, EIF4G2, GDF11, PKM, RPL18A, RPS25, PRDX1, QKI, CD93, LYST, RPS3, CELF2, MT2A, CEBPD, JUND, RPL29, EIF3E, SCAF11, BCLAF1, NAIP, NCKAP1L, CTSZ, TESC, EMP3, CST3, TYROBP, RGS18, RPL13, FOSB, TPM4, TYMP, PTPRC, DAZAP2, TACC1, CCDC88A, ICAM3, STK4, MYO1F, SLC2A3, RPS13, PDLIM1, IRF2BP2, RHOG, MED13L, MYH9, CLEC9A, FOS, RPS19, HCST, STXBP2, DYNC1H1, GCA, SFPQ, PSAP, SPCS3, RAB11FIP1, ACSM3, RPL23A, RPS18, APLP2, PLEK, PLEC, EEF1B2, DDX17, VASP, CYBB, ENO1, ZBTB20, SLA, CTSS, CALR, MSN, RPL12, ANKRD11, ACTR2, RPL11, ZNF106, RPS4Y1, CTSD, ACTB, P4HB, HSPA5, RNF149, ZNF207, PDLIM5, CD68, RPS23, ID1, IL17RA, TGOLN2, ZDHHC20, ID2, VSIR, FBXL5, C1orf162, RB1CC1, HMGB1, SPI1, TMEM167A, HINT1, HPGDS, S100A9, ITGB2, REL, EIF4G3, PRRC2C, MIDN, S100A11, BLOC1S1, PTP4A2, BTF3, RPL30, RACK1, MYL6, PSTPIP2, FOSL2, RPS4X, NFKBIA, IER2, RPL35A, PAK2, ZFAND5, PLIN2, CEBPB, RPS3A, TMSB4X, USP3, KRT18, MPG, SKIL, SDCBP, SAT1, GYPC, NAMPT, MCL1, PTPRE, LTA4H, MPP1, COTL1, RPL34, NACA, RPL14, RAB27A, TM4SF1, DIAPH1, AAK1, JARID2, NCF2, RPL32, SRSF4, AKR1C3, RPL7A, RNF130, EBPL, RFLNB, JUN, C1QTNF4, CD99
Column: 41467_2023_36969_MOESM6_ESM.xlsx-del7_cl0-gene
Caption: To investigate intra-tumor heterogeneity, we merged all 4**2**  Supplementary Data 2

Genes (270): SELL, LRBA, ETV6, SMC4, RBPMS, CORO1A, POLR2L, MSRB3, NDE1, MYL6, IGFBP7, ITGAM, LGALS1, FYB1, MMRN1, SSBP2, SRGN, ITGA4, VASP, S100A10, ARHGDIA, COX8A, CTSB, HPGD, CASP8, GLIPR2, S100A9, MCL1, TYMP, NABP1, SLC40A1, GBP2, NIBAN1, TUBA1B, TIMP1, CTSD, BCL11A, PROM1, VNN1, FOS, AKR1A1, UPF2, IFI44L, FCER1A, VSIR, MT2A, TPI1, KMT2A, S100A6, DBI, ANXA5, NRIP1, PGK1, VMP1, CAP1, SPINK2, PIK3R1, ACSM3, BASP1, ATF7IP2, ZEB2, HEMGN, EMP3, CAVIN1, CFP, CAPG, HLA-E, ATP6V0B, FCMR, TYROBP, COX4I1, ARPC5, TPT1, PSAP, GLIPR1, BRI3, TCF4, GIMAP7, CLEC9A, FTL, ZFP36L2, EVL, FCER1G, ALDH1A1, PSMB3, CTSZ, RHOG, PSMA7, GPX4, SPTBN1, CD164, ANKRD28, CD63, CST3, RSRP1, ACTB, PDLIM5, PRDX1, LMO2, MLLT3, ANXA1, HLA-DQA2, ERICH1, LUC7L3, ARRB2, SERF2, SMARCA2, MACF1, MEF2C, TESC, LTA4H, ATP5F1E, IFI6, SLA, PKM, SDCBP, TPM3, OAZ1, IFI16, CLEC2B, DEPP1, ATP5MJ, RPL6, GBP4, LYZ, CYBA, AGTRAP, PGAM1, PTP4A2, PHACTR1, SRSF5, PLCB1, CD34, LAMTOR1, GIMAP1, ELOB, COX5A, VIM, AGFG1, ASAH1, TNFRSF1B, MPP1, ARPC4, ZNF439, PAWR, FLNB, N4BP2L2, RNF125, NR4A2, AP2S1, TFPI, NICOL1, HOPX, GRN, EIF4A2, SMAD1, MECOM, CD84, ID2, CD93, ARID1B, KLF6, SLC25A6, BAALC, MIDN, PLXDC2, S100A16, SLC25A3, HLA-DPA1, COTL1, COX7B, JUNB, SH3BGRL3, ADAM28, TLN1, CTSA, MACROH2A1, AREG, ARGLU1, CDKN2D, BLOC1S1, SPI1, CFL1, CEBPD, PTPN6, EFHD2, CEBPB, HMGA2, STXBP2, P4HB, DDX17, GNG5, MYB, S100A11, HCST, LCP1, SLC25A5, STAB1, PCLAF, ARPC1B, MGST1, CACNG8, MEGF9, IL17RA, ITGB2, PDXK, NCF2, CHD9, PREX2, CD68, INPP4B, PLEK, ATP6V0D1, NAA38, JUN, CAVIN2, ANXA2, RCSD1, ACTG1, BEX2, ODF2L, UQCR11, RERE, ABLIM1, NT5C3A, UQCRQ, ZRANB2, TSPO, CAPZA1, FLNA, SAMHD1, REG4, ARMH1, LPAR6, BLVRB, GAPDH, MSI2, HMGB2, FTH1, ANGPT1, ISG20, RNF130, TAF1D, CAPZB, PFN1, PBXIP1, PLP2, MZB1, S100A4, TYMS, ID1, CAST, TMSB4X, FGFR1, TMSB10, PGD, XAF1, SERPINB1, SH3BP5, HPGDS, ITGA6, GTF2A2, NAP1L1, NUDT5, MYO1F, TAOK3, PNISR, RHOB, NDUFS6, FLT3
Column: 41467_2023_36969_MOESM6_ESM.xlsx-del7_cl1-gene
Caption: To investigate intra-tumor heterogeneity, we merged all 4**2**  Supplementary Data 2

Genes (1424): HSPA5, EIF4A2, JUN, MAGED2, NRGN, GYPC, SSBP2, ANPEP, MIF, NPTN, ANP32B, SAT1, RRBP1, IGSF6, HLA-DPA1, BST1, CSGALNACT2, ARHGAP26, STAT6, ENTPD1, CD38, STX10, FBXW5, RPL7A, CELF1, TESC, ACBD6, ADD3, VNN1, PXN, FBXL5, CMIP, RAB11FIP1, NSA2, M6PR, SPTBN1, SCPEP1, F2R, RPS23, APBB1IP, JAK2, SAMHD1, LTB4R, FYB1, FYN, WAS, AP1B1, MLLT3, EEF1A1, PHC2, TNNT1, RAPGEF1, GCSAML, IGFBP7, SELENOH, TPT1, MT1F, RELT, ANAPC15, RPS12, PNPLA6, ATP5PB, HSPE1, EHBP1L1, TTC3, CNST, WARS1, TBL1X, CDC42, HSH2D, ITGA4, CYTL1, PPM1M, SATB1, RNF181, PDLIM1, GRK2, PNISR, CYBB, CXXC5, DPYSL2, ZRANB2, FLII, GRPEL1, DYSF, RPS24, POLR1F, SUMO2, NAGA, PRMT1, STMN1, RAP2B, ATP1B1, MAT2A, LAMTOR4, YWHAH, ARMH1, RNF125, RALA, HMGN3, EEF1B2, IL6R, ARGLU1, MYB, ARHGDIB, ZCRB1, VSTM1, IFI30, TAF9, IGLL1, HMGA1, MYADM, WASF2, IFNGR2, MNT, NASP, LILRA2, FLNA, PARP1, NOP58, DARS1, YWHAZ, ZFP36L1, TSC22D1, NIBAN2, MAPKAPK3, WDR26, SET, ATP6V0D1, SPN, TNFSF13B, LILRB2, PYCARD, CORO1A, ARPC5, ITGAL, RARA, IL17RA, MT-ND3, TLR2, PKM, BTF3, MGST1, RAB10, STK26, SLC25A24, PRKACA, PFDN4, MAP2K3, CTDNEP1, RBM47, RPL36, ATG3, RPLP0, MAP4K4, RPL17, EGFL7, COX4I1, GNB1, NLRP3, DSE, PLAC8, RPL5, NAMPT, RPL24, SIRPA, PPHLN1, TMED5, CDC50A, AKAP13, ABHD2, CYRIA, MKNK2, PRKCA, RPS25, EID1, APAF1, SOCS3, GLS, BCL11A, RTRAF, ATP6AP2, AKAP9, PLEC, ZDHHC3, CHMP2A, GM2A, ACAP2, MCL1, MRPL1, TMEM170B, GPCPD1, MYD88, EPB41L3, CHMP4B, CSDE1, HIGD2A, YBX3, NPDC1, RBIS, S100A12, PPA1, FGL2, EIF3E, MSL3, DBNL, INPP4B, CD7, VAMP3, NDUFS7, CCR1, PPP1R18, PPDPF, CARD16, RPL30, HOMER3, ATP5MJ, SPPL2A, NDUFA11, ANXA6, TATDN1, PPT1, DDAH2, CNPY3, RRAS, CLU, SLC15A3, LYST, SLA, ANGPT1, CAMKK2, PFKFB3, CTSZ, POLR2L, CD36, REXO2, RASSF1, ACTG1, RPS6KA4, BEX4, UBE2D1, LYL1, CCPG1, CAMLG, EFHD2, GATA2, TSPO, ERG, HMGN1, EVI5, VAMP8, SYPL1, PFN1, SPCS3, RASSF4, PHB1, SLC16A3, RPL26, STX12, ALOX5AP, PTMS, GNAI2, PNPLA2, ATP5IF1, ZNF33B, SH3BP1, NME1, PRKAR2A, NPLOC4, BCL6, ZNF302, SLC2A3, MAP2K6, ITGAX, ADGRE5, EFR3A, COPS9, ADIPOR1, AHNAK, OGFRL1, MAP3K2, GUCY1A1, THEMIS2, AKR1C3, MTURN, QKI, ATP5ME, RAB7A, TIMM8B, RPS3A, CYSTM1, ODF2L, TPM3, MTMR3, AGPAT3, NUCLEOLIN, ACTN4, TGOLN2, FPR1, RPS20, COTL1, SYNE3, PLP2, CD300C, RFLNB, LRP1, LPAR6, TYK2, COX7B, GLB1, CD300E, PER1, UBE2E1, RPL11, C1QTNF4, RAB1B, PILRA, GRINA, NAP1L1, OCIAD1, TOM1, FLT3, CREG1, C5AR1, DNAJC19, ZDHHC20, CLEC11A, RAB31, SEPTIN11, IMPDH1, CEACAM4, HNRNPA1, ARHGAP27, ACY3, IL10RA, EIF2A, SIRPB1, ARRB2, GRB2, CAST, MAPK14, CYRIB, ARPC2, SYK, NBDY, ATP6V1B2, RPS15, STXBP2, IL3RA, DENND3, BRI3, CAP1, RPS6, EPN1, ATP5MC2, FHL1, TNFSF10, SRGAP2, RPL10, CD74, COLGALT1, CTSB, MNDA, NUCB2, ACTN1, TSC22D3, MMP24OS, TANK, CD69, RPSA, OSTF1, UPF3B, IFNGR1, CAPN2, SOCS2, KRT8, GYG1, FLOT1, LTB, HNMT, ACSL1, LUZP1, RBPMS, NPM1, COX8A, ARPC1B, TNFRSF1B, BEX2, TNFAIP2, NPR3, CASP6, NOP53, RPL27A, RPL3, SULT1B1, PNN, SPRY1, CLEC2B, PSMD1, MSL1, ATP6AP1, ITPK1, SLCO3A1, TAOK1, MACF1, CHCHD10, SERPINA1, BANK1, NOP56, NCOA4, RPS5, GSTO1, MECOM, CREBBP, SHKBP1, ZBTB7A, H1-0, SNX2, FOXP1, HPGDS, ABLIM1, SQOR, UQCR11, LILRB3, DIAPH2, MSN, MARCHF1, FGD4, ATP5PD, JOSD2, HSBP1, SNRPN, OSCAR, OSTC, PTPRC, MYO9B, REEP5, DOCK8, IDH1, LCP1, CCT2, TFEB, PTPN12, HK3, OCIAD2, PRDX3, ZBTB20, RNPEP, CASP1, SPOPL, KRR1, ADA, DAZAP2, ZFP36L2, RAC1, TUT4, RPL12, SZRD1, AQP9, CNIH4, TAF10, OAZ1, PRKAR1A, PAK1, RPL7, ALDH1A1, RPS8, ID1, HM13, KDM5B, PKN1, SH3GLB1, KLF4, TKT, ARPC4, RPL29, MRPL57, MS4A4A, NIN, ADA2, CACNG8, SARAF, SETX, FCMR, CD63, TMBIM6, PRSS57, PTMA, IGF2R, PDE4B, GNG5, GBP5, CYFIP1, MBD2, RPL22L1, AGO4, HPGD, CTSA, FES, PRNP, ACTR2, TMEM263, HCK, BNIP2, CDC42EP3, PPP1R14B, DOK2, LXN, CFL1, HLA-DPB1, TOLLIP, LBR, MTHFD2L, AGTRAP, HYCC2, SSB, FERMT3, RPN2, NAPA, TMEM14C, LST1, CD34, PLCG2, MPC2, PADI4, KMT2A, RBMS1, PGAM1, RPS14, SGTB, ITM2C, RAB8B, HRH2, PPP4C, SEMA4A, EMB, CDV3, ADAR, GLG1, FPR2, AGO1, GAPT, PPP1CA, RAB27A, ARHGAP15, MKNK1, SMC4, LAPTM4B, DGKD, ANXA2, NBEAL2, DMXL2, RNASEH2B, ZNRF1, CITED4, C12orf75, TESPA1, RP2, PTAFR, AREG, YWHAB, BEX3, HECA, MPG, CLEC5A, LRRC25, WNK1, P4HB, FTL, TLR4, GCC2, RSU1, NPL, EIF4E3, EHD4, TMEM33, YPEL2, N4BP2L2, PRKCB, SNX18, SLC6A6, PIK3R1, ZYX, S100P, GPAT3, SNX17, PRKCD, NOP10, FAM50A, PAWR, ADAM17, HSPB1, NOL7, SMYD3, SERP1, GNG2, PRELID1, CXCR4, RPL21, CACNA2D4, DDX60L, CD164, VSIR, UQCRQ, UBR4, BIN1, MAPKAPK2, NUP214, RPL10A, CIRBP, NICOL1, LSM2, ASAP1, RNASE2, RNF168, COPA, SKP1, DDIT4, ID2, CD86, PPP1R9B, H1-3, HEMGN, PROM1, IL4R, HERPUD1, PTGER4, FCGR1A, TYROBP, GRN, STX11, ZBTB43, CCDC69, ACER3, PLXDC2, MYL6B, SETD3, ACTR3, CD33, CEBPD, MDK, OFD1, ANXA5, CSK, ARHGAP30, PLSCR1, TPP1, RACK1, JUND, RAP1A, MT-CYB, CALM3, HNRNPA0, S100A8, UBE2E3, LTA4H, PHACTR1, LILRA6, ZNF22, HMGB2, SNX27, DNM2, HEBP2, AMD1, PLBD1, PTPRJ, SFT2D2, HSP90AB1, AP5B1, NUCKS1, ARAP1, IL13RA1, CHP1, CRISPLD2, UBA1, C1orf162, UBE2D3, MOB3A, PCID2, EHD1, HOOK3, MICOS10, FAM107B, NCKAP1L, VAPA, JAML, NFAM1, SVIP, CNBP, LYN, PLCB1, MARCKS, HINT1, CMBL, PCYT1A, NREP, ARID3A, PRDX1, SKAP2, AFF3, HLA-DRA, GAPDH, EMILIN2, FCER1G, LGALS3, KDM2A, INPPL1, HCST, LY96, PTBP3, NDUFA1, BAALC, VCP, RERE, DENND10, PSMA7, ADAM15, MICAL2, PAK2, HIF1A, OTULINL, RIOK3, RPS2, ETV6, FBXO9, CMTM6, TOMM20, BACH1, GNS, PRR13, MYO1F, UPF2, CALCOCO2, PTK2B, ACSM3, CD52, HLA-DQA2, MTPN, TLR8, EMP1, IQGAP1, RGS19, ST13, RPS27A, DICER1, CALR, PGD, FKBP15, SIRPB2, IER5, EIF4G1, TM4SF1, CDC42SE1, ATP6V0A1, RAMP1, GDI2, ZBED11, ATP5F1E, SELL, SGMS2, DPYD, RAB5IF, LILRB4, TIMP1, OGFR, RPS6KA1, PDIA3, DUSP1, GNAI1, VSIG4, CAPZA1, PROK2, RXRA, PDCD4, CD302, ICAM1, DNAJC3, STAB1, KCTD12, MRPL16, MT2A, SDCBP, ALOX5, DIAPH1, H1-10, DOK3, ZNF439, IRAK3, ZFAND5, RBP7, LSM10, HSPD1, MAST4, NCF1, TREM1, SPINT2, SNX6, CTSH, ATP11A, TLE3, OSBPL11, GAA, F5, COX6B1, FCN1, SRSF5, AIF1, ASGR1, RIN3, PGK1, PIM1, CEP57, ACTB, NCOA7, CSF1R, CREB5, SERPINB8, PGPEP1, GPSM3, MYCT1, CFD, MFSD1, ATP6V1A, TPD52L2, KLHL2, PDE4DIP, EBPL, NUDT16, RHEX, CASP8, AGTPBP1, GAK, RUFY1, HEXB, CSF3R, PPIB, CD93, TCF4, PDLIM7, POLE4, C19orf38, RNH1, LUC7L3, CIMAP1B, RNPEPL1, RPS4Y1, HLA-C, TXN, LEPROTL1, TMEM127, TMSB4X, KAT6B, RNF141, DAD1, CLEC9A, FOXC1, GNB2, P2RX4, NAGK, PREX2, ARF1, HLA-B, HIPK3, TFPI, ASGR2, CLTC, UCP2, ARID1B, PGM2L1, FNDC3B, C6orf62, LTBR, ZNF326, LYZ, H2AJ, RNF149, LAP3, CCT4, RASSF2, SSR1, TWF2, CTNNA1, GSR, FAM91A1, BCL3, NAPRT, PSMB3, DDX24, DUSP6, TYMP, NCF2, IQSEC1, NT5C3A, CEBPB, SF3B6, PLXNC1, HSP90AA1, PAICS, RHOG, CD14, MT1X, TFDP2, DOCK5, SECTM1, EIF1B, MAP3K1, SLC31A2, UBP1, LGALS1, EIF4EBP2, CSF2RA, MPEG1, ELMO1, UBE2J1, TSPAN14, FAR1, NUS1, NUDT5, VPS29, COPE, LDHB, RPS13, MPHOSPH8, MERTK, SAMSN1, RNF213, RPS18, BCL2A1, CHD9, HLA-DMA, QSOX1, SEPTIN6, SLC25A37, CD53, TRABD, HLA-DQA1, HACD1, RPL18, TAF7, TMPO, KCNE3, AP1S2, LAMTOR1, RIPOR2, TNFAIP6, RPL9, CPEB4, MEFV, DYNC1H1, PLEKHB2, GDF11, TACC1, MEGF9, TRIP12, BLTP3B, RASSF5, PSTPIP1, RPL18A, HAPSTR1, LRRFIP1, GASK1B, KRT18, RPL37, LIPA, HOPX, TPRKB, CBFA2T3, CUTA, RNF13, AGPAT5, CKLF, CKB, CRYBG1, TCN2, ARF6, CLEC12A, KLF2, MX2, RAB32, CCNG1, ZEB1, MGAT1, GLIPR2, LPGAT1, MMRN1, SOX4, GNAS, PICALM, LILRA5, SLC8A1, FKBP5, RGS10, SLC40A1, NADK, GCA, NDUFB7, RBMX, RTN3, RPS27, C1QBP, ZEB2, RAB1A, TIMP2, MAPK1, RPL13, MYL6, RPS9, ADAM28, UHMK1, LASP1, PTPRE, TET3, ASPH, TMOD3, SEC61A1, CORO1C, CAVIN1, ACOX2, CSTA, ATF7IP2, ZNF428, PLCB2, WDFY3, ZFP36, TMEM167A, CST3, TNIP1, ADH5, PECAM1, OAS1, LAMP1, NPC2, SHTN1, RSRP1, LRRC75A, HLA-DQB1, FCGRT, SASH3, ZNF106, LARS1, BLOC1S1, BLVRB, POMP, NDUFB9, PBXIP1, LMNB1, SNRPD1, UPP1, GTF2A2, GLTP, RBPJ, NISCH, ATXN1, SLC38A10, CDKN1A, FOS, CD55, CYP1B1, RPL32, RETN, PTPN6, EVI2A, SLC31A1, LSP1, LRBA, AKR1A1, H1-2, SH3BP2, MYH9, STK10, ZFAND1, CYBA, EVL, IFNAR1, ERO1A, KIF1B, MARCKSL1, AP2S1, MSRB1, LILRB1, RHOQ, SULT1A1, PSIP1, FBP1, ZNF521, IL18, ADAM9, TCIRG1, SPINK2, SAP30, PRDX6, ZNF292, RRP12, CDKN2D, TUBB, ARHGAP45, RPAP2, RPN1, NOTCH2, MIDN, CTDSP1, WIPF1, SCIMP, MRPL52, FKBP1A, VASP, TNFAIP3, HELZ, MAP3K11, ANXA11, MT-ATP6, CD68, CLNS1A, SMCHD1, SERF2, RPS15A, HMOX1, EMP3, ANKRD28, TEC, BZW2, RPL23A, NAIP, CBX6, MCUB, PHF20L1, ATXN7L3B, SHOC2, UBALD2, GIMAP4, CRTAP, RHOU, BBX, CPPED1, AOAH, TRIM38, EPC1, USP4, TRMT6, CBL, RPS28, ADAM10, RPL15, CFP, SNX10, FURIN, MYO1G, RHOA, FNIP1, ADAP2, KIF13A, RASSF3, WDR1, SORT1, PPP2R5A, SLC43A2, MYO5A, LPP, CDK2AP2, NDUFS6, FLOT2, CFLAR, SOD1, ARL8A, RPL31, FRAT2, MYOF, RPS16, TEX30, ALDH3B1, NINJ1, MOB1A, SINHCAF, TSTD1, GRK6, MS4A6A, H2AC6, LILRA1, ACSL4, PLEKHA5, EIF4G2, CFAP68, CNN2, FCGR2A, TRAPPC6A, ITGAM, PTPN18, F13A1, RPS3, RPL38, GUK1, RPS19, HK1, VIM, AGFG1, RAB5C, CPD, EDEM3, DNAJC7, CD81, S100A6, PTP4A2, G6PD, PIK3AP1, CDA, KIAA0930, FTH1, NLRP12, MTMR14, CCDC88A, PLEK, KIT, SH3KBP1, RPL35, RPAIN, FGR, PLK3, UBB, APOBR, POU2F2, PCBP1, ESD, PLEKHO2, NRIP1, NUMB, RNF130, SRA1, RABL6, PDXK, BST2, LAPTM5, ITGB7, RPS29, S100A4, DNAJC13, JDP2, METTL9, GLRX, CCDC88B, SOAT1, TCP1, IRF2BP2, VCAN, C9orf72, PLIN3, TLN1, UBA52, GBP4, SERPING1, FAM120A, CLIP1, RPS4X, TET2, DOCK2, RPS7, SULF2, KLF7, CCNB1IP1, PLXNB2, SPI1, MACROH2A1, KIF2A, NACA, MAP3K3, NME4, ATOX1, MCEMP1, CKAP4, RPL34, DENR, RPL6, CALM1, CCND3, LEPROT, IFNAR2, ARHGDIA, STK17B, AAK1, CD4, RASGRP4, IL1B, MAFB, MCMBP, UNC93B1, ANXA1, TMSB10, SELPLG, H1-4, NT5C, PMAIP1, RNF220, PDE3B, TP53INP1, CAPZB, USP3, STRBP, EP300, SRGN, C3AR1, KLF13, ATP6V0E1, TAF1D, MSI2, DNAJC5, MXD1, SUCLG2, NCOR2, UQCR10, ASAH1, HCLS1, ARHGAP18, PYGL, ETFRF1, SLC39A8, CDK6, S100A11, KLF10, BPTF, JUNB, HMGB1, H4C3, TAPBP, ABRAXAS1, DIPK1B, CD44, RPL19, HLA-DRB1, FMNL1, CAVIN2, SMIM24, METRNL, MVP, ISG20, SMAP2, PEBP1, RPL35A, COX5B, CORO7, GPI, SLC7A7, PLEKHO1, TCEAL4, LTC4S, PNRC1, LACTB, ADISSP, APEX1, CD48, CCT3, CYTH4, CAPNS1, APLP2, S100A10, CLEC7A, GAS7, LSM7, ATL3, TXNDC17, SH3BGRL3, PSAP, CAPG, ATP6V0B, ADM, LGALS2, RAB3D, RPL14, CR1, CTSD, C12orf57, ATOSB, CTSS, ZDHHC7, ZNF385A, RSL24D1, SLC11A1, CCND2, PLAUR, LAMTOR2, ISCU, LITAF, MSRB3, CANX, PRAM1, ATP1A1, MZB1, EVI2B, ALCAM, UQCRC1, SLC38A1, MAP2K1, CTSW, HIPK2, CHST15, IL1RN, LRRK2, ITGA6, CD47, IFI27L2, VNN2, S100A16, CSTB, ADGRG1, NACC2, ITM2A, GMIP, GPSM2, SMARCA2, TOX, S100A9, FGD2, IMPDH2, RPL22, CEP70, TPI1, ITGB2, SELENOT, EIF1AY, RPL13A, SPG21, ELOB, PRKACB, RAB37, CD163, NTHL1
Column: 41467_2023_36969_MOESM6_ESM.xlsx-del7_cl2-gene
Caption: To investigate intra-tumor heterogeneity, we merged all 4**2**  Supplementary Data 2

Genes (169): IL18, PCLAF, PDE3B, GCA, NCF2, CXCR4, CYTIP, VASP, RGS1, JAML, PLEK, GAPDH, APLP2, PDXK, TSPO, HSH2D, OSM, NCOR2, RESF1, MEGF9, CSTB, CEBPB, NEGR1, IGFBP7, TUBA1A, TNFSF13B, ATF7IP2, PLEC, HLA-DRA, RBM39, DYNLT1, SRGN, TRH, ID1, HOPX, ACY3, PGD, RILPL2, TUBA1B, PLAC8, HRH2, PDLIM5, SLC38A1, FOSL2, LTA4H, ARHGAP25, TYMP, VSIR, ITGA6, RPS6KA3, GNA15, UBE2E3, PMAIP1, PGAM1, STAB1, LRRC28, FLT3, KLF2, NFIL3, JUND, ENO1, SORL1, ANXA5, H3-3B, SLC40A1, ZFP36L2, TMPO, TIMP1, FOXC1, RGS2, PTGER4, NR4A2, STK17B, MYO1F, DNAJB6, TXNIP, GUCY1A1, PRDX1, LGALS1, CTSD, SDCBP, MEF2C, CTSB, SAMHD1, ITGA4, LPAR6, TMEM167A, IGLL1, PFN1, FCER1G, MYCT1, AP2S1, CST3, ACSM3, HPGDS, SLA, CD74, ADA, CKB, KLF6, PIK3R1, RGS10, S100A4, TNNT1, S100A11, MACF1, GRN, LYZ, AKR1A1, RNF125, AGTRAP, AHNAK, PTPRC, SLC2A3, MYL6, DDIT4, ARRB2, BCL11A, AREG, S100A9, BRI3, FCGRT, CLEC7A, ANXA2, TSC22D3, KMT2E, REL, TYMS, ANKRD11, SPI1, MAP3K8, JUNB, GLIPR1, IRF2BP2, DUSP6, ACTB, MT2A, AGFG1, AGR2, SOX4, IL17RA, HMGB2, SQOR, ATP5MJ, ATP6V0D1, H2AZ1, PSAP, TPM4, SEPTIN6, EFHD2, S100A6, SPP1, S100A10, ZNF331, LAPTM4B, CAVIN1, BLVRB, CTSZ, GSN, PDE4B, ZEB2, CD93, PKM, FLNA, BCL2, ITM2A, COTL1, TPI1, LTB
Column: 41467_2023_36969_MOESM6_ESM.xlsx-del7_cl3-gene
Caption: To investigate intra-tumor heterogeneity, we merged all 4**2**  Supplementary Data 2

Paper: PMC9995364 (part 5 of 6)
